Source: Rummagene, which extracts columns of genes from supplementary tables. Genes are given as human symbols even where the study used another organism, and not in the table's order.

Genes (5): CTNNA3, RALYL, MBNL1, KSR2, CA10
Column: v1.xml-Table_2-Nearest_gene

Paper: PMC5292212
